Gene lists read by software from the paper's tables and supplementary files (Rummagene). Names were converted to human gene symbols, whatever the organism studied; row order is not kept.

Genes (5): IL6 PPIB COL1A2 IL1B RPL22
Column: 56_2022_Article_391.nxml--Gene
Caption: the polymerase chain reaction is to exponentially amplify the synthesized cDNA. For this purpose, **1**  Alphabetical list of reference and target gene primers used for real-time quantitative polymerase chain reaction (RT-qPCR)Alphabetische Liste der für die RT-qPCR („real-time quantitative polymerase chain reaction“) verwendeten Referenz- und Zielgen-PrimerCOL1A2IL1BIL6PPIBRPL22

Paper: PMC10126016
